Paper: PMC4324730
Source: Rummagene, which extracts columns of genes from supplementary tables. Genes are given as human symbols even where the study used another organism, and not in the table's order.

Column: v1.xml-Table_1-Gene
Genes (13): SPG7 GBE1 ITPR1 POLR3A SYNE1 ANO10 SPAST SLC52A2 MRE11 WFS1 SETX NDUFS7 POLR3B

Column: v1.xml-Table_2-Gene
Genes (23): GRID2 LRSAM1 SYNE1 PRX KIF1A SPG7 PDYN ZFYVE26 TGM6 GBE1 WFS1 DYSF CACNA1A EIF4G1 AFG3L2 SETX B4GALNT1 LRRK2 KLHL1 SPTBN2 AMACR PNPLA6 SPG11
